Paper: PMC7255011
Source: Rummagene, which extracts columns of genes from supplementary tables. Genes are given as human symbols even where the study used another organism, and not in the table's order.

Column: thnov10p6011.nxml--Receptor
Caption: agonists, hold great promise to reverse immune suppression and are under rapid development (Table **4**)  Examples of current immunomodulatory antibodies targeting T cellsCostimulation molecules4-1BBUtomilumabADG106OX40CD27GITRICOSTNFRSF25Inhibitory moleculesPD1CTLA4LAG3TIM3
Genes (8): CD27 CTLA4 HAVCR2 ICOS LAG3 TNFRSF18 TNFRSF25 TNFRSF4
